Paper: PMC10866067 (part 1 of 2)
Gene lists read by software from the paper's tables and supplementary files (Rummagene). Names were converted to human gene symbols, whatever the organism studied; row order is not kept.

Column: EVA-17-e13655-s002.xlsx-Table_S10-Unnamed_10
Genes (1377): AAK1, ABCA1, ABCC12, ABCC3, ABCD2, ABI1, ACAP2, ACAP3, ACER2, ACLY, ACSL3, ACSL4, ACVR1, ACYP1, ADA, ADAM8, ADAM9, ADAP1, ADCY2, ADCY3, ADCY6, ADCY9, ADH1A, ADIPOR2, ADM2, ADPGK, ADRB1, ADRM1, AFF2, AGAP1, AGAP3, AGO4, AGPS, AGRN, AHSA1, AKAP6, AKIP1, AKR1C3, AKT1, AKT3, ALDH2, ALG11, ALK, ALPK1, ALS2, AMPH, ANK1, ANK2, ANK3, ANO1, ANO10, ANO4, ANO5, ANO8, ANO9, ANXA1, ANXA11, ANXA4, AP1AR, AP1G1, AP2A1, AP2A2, AP3B2, AP4B1, APBA1, APBA2, APBB3, APC, APC2, APTX, ARAP3, ARF3, ARFGEF1, ARL6IP5, ARL8A, ARL9, ARMC1, ARNT2, ARRB1, ASB14, ASB5, ASH1L, ASIC1, ASIC2, ASPH, ASPNAT, ASTE1, ASTN1, ASTN2, ATAD2, ATG7, ATOX1, ATP6V0A1, BAALC, BACE2, BAG3, BAHD1, BATF, BCAR1, BCL6B, BCL9, BCR, BEST1, BET1, BET1L, BHMT, BICD1, BICRA, BIN1, BIRC6, BLVRB, BMAL1, BMF, BMPR2, BNIP1, BOLA2, BPI, BPNT2, BPTF, BRD2, BRD3, BRD4, BRD8, BRSK1, BRSK2, BSN, BTAF1, BTBD3, BTF3, BTNL2, BTNL3, BUD31, C1QA, C1QC, C22orf23, CADM2, CALD1, CALN1, CALR, CANX, CARM1, CASD1, CASP3, CASP7, CASP8, CATIP, CBARP, CBR1, CBX1, CBX2, CBX7, CCAR1, CCDC88A, CCL25, CCN2, CCND2, CCNI, CCR3, CD2, CD247, CD302, CD34, CD38, CD3G, CD53, CD55, CD58, CD81, CD83, CD9, CDC42, CDC42BPB, CDC42EP1, CDCA2, CDCA4, CDIPT, CDK14, CDK15, CDK8, CDKL5, CDR2L, CDT1, CELF5, CENPL, CEP19, CETN1, CFLAR, CGNL1, CHD4, CHD5, CHD7, CHD9, CHIC2, CHKA, CHMP5, CHMP6, CHP2, CHUK, CIART, CIB1, CISH, CKAP5, CLCN2, CLIC1, CLIC2, CLINT1, CLIP2, CLK2, CLN5, CLNK, CLSTN2, CLU, CLVS2, CMC1, CMPK2, CNGB3, CNIH2, CNN1, CNN2, CNNM2, CNNM4, CNTN2, COA4, COA7, COASY, COL4A5, COTL1, COX16, COX6A1, CPEB3, CPEB4, CPLX2, CPNE1, CPNE3, CPNE5, CPT1A, CRCP, CREB1, CREB5, CREG1, CRHBP, CRHR1, CRIP1, CRKL, CRTAP, CRTC1, CRY1, CRYAB, CSK, CSMD1, CSMD3, CSNK2B, CSPG5, CSPP1, CSRP2, CTBP1, CUL9, CUX1, CUX2, CXCL12, CXCR1, CXCR3, CYB5A, CYLD, CYP21A2, CYREN, CYTH3, CYYR1, DAAM2, DACT1, DAPK3, DBR1, DCAF1, DCLK2, DCTN1, DDA1, DDHD1, DDR2, DDX51, DDX6, DEAF1, DEDD, DFFA, DGAT1, DGKI, DGKK, DHFR, DHRS7, DHRSX, DHX15, DHX30, DHX37, DHX58, DIP2A, DIP2C, DLG5, DLK1, DLL4, DMAC1, DMBT1, DMD, DMXL1, DMXL2, DNAAF2, DNAI2, DNAL4, DNM1L, DOC2B, DOCK3, DOCK7, DOCK9, DOP1A, DOT1L, DPCD, DPM1, DPP10, DPP3, DPP4, DRAM2, DRC10, DRC7, DRD3, DSC2, DSCAM, DTNB, DTX2, DTX3, DTX3L, DTX4, DUS3L, DUS4L, DVL1, DYDC1, DYSF, E2F4, EAF2, EBF2, EBF3, EBP, ECE1, ECEL1, EDNRB, EEF1A1, EEF1D, EFEMP2, EFHD2, EFNA5, EFNB2, EFR3A, EGFL7, EGR1, EHBP1, EHD2, EHD4, EIF3K, EIPR1, ELF1, ELK4, ELL, ELL2, ELOB, EMC2, EMC3, EMID1, EMP2, ENOX1, ENPP4, EP300, EPHA3, EPHA4, EPHA5, EPHA6, EPHB3, EPHB4, EPN2, EPS15, EPS8, EPYC, ERAP2, ERBB3, ERBB4, ERBIN, ERC2, ESPL1, ESR1, ESRRB, ESRRG, ESYT1, ETV7, EVPL, EXOC1, EXOC4, EYA2, EYA3, FA2H, FABP9, FAM3C, FAT1, FAT2, FAT3, FBLN1, FBLN2, FBXL6, FBXO7, FBXW7, FCF1, FCRL5, FDX2, FER, FGF12, FHDC1, FHOD3, FIS1, FKBP7, FLI1, FLRT1, FLRT2, FMN2, FMNL2, FMNL3, FMO5, FN1, FNBP1, FNDC4, FNIP1, FOS, FOSB, FOXB1, FOXJ2, FOXN3, FOXO3, FOXO4, FOXO6, FRAS1, FRG1, FRMD3, FRMD8, FRS3, FRY, FSTL3, FTO, FUBP3, FUS, FYCO1, FZD8, G2E3, G3BP1, G6PC3, GAB1, GAB3, GALNS, GAS7, GATA2, GATC, GBA2, GCAT, GCC2, GFAP, GFI1B, GFPT2, GFRA2, GGA2, GGH, GID4, GIT2, GMDS, GNAI3, GNAO1, GNAQ, GNE, GNPTAB, GON4L, GP1BB, GPAT3, GPD2, GPER1, GPM6A, GPR12, GPR22, GPX1, GPX4, GPX8, GREM2, GRIA3, GRIA4, GRID1, GRIK2, GRIP1, GRM1, GRM4, GRM7, GRM8, GSAP, GSG1L, GSK3B, GSTO1, GUF1, H2BC21, HACD3, HACE1, HAUS1, HBA1, HBP1, HCN2, HDAC4, HDAC5, HDAC7, HDHD3, HEBP2, HECW1, HELZ2, HERC1, HERC5, HES5, HGD, HHATL, HINT3, HIPK2, HIRA, HK1, HLF, HMCN1, HMCN2, HMOX2, HNRNPL, HSPA8, HSPB1, HTD2, HTN1, HTR5A, HUS1, HYAL4, IBTK, ICA1, ICOSLG, ID1, IDH3A, IFFO1, IFI44, IFIH1, IFT20, IFT54, IFT74, IFT80, IGF1R, IGFBP3, IKBKE, IKZF1, ILK, ING5, INHBB, IPO11, IPO13, IPO8, IRAG2, IRF1, IRF2, IRF4, IRF8, IRX5, ISCU, ISY1, ITM2B, ITM2C, ITPK1, ITPKB, ITSN1, ITSN2, JADE3, JAK2, JCAD, JDP2, JMY, JPH1, KALRN, KANK1, KAT5, KAT7, KCNA1, KCNA2, KCNA3, KCNC1, KCNC2, KCNC4, KCND1, KCND3, KCNH1, KCNH7, KCNH8, KCNN2, KCNQ2, KCNT1, KCTD9, KDELR3, KDM1A, KDM2A, KEAP1, KHSRP, KIF1B, KIF3C, KIF5A, KIF5C, KIFC3, KIT, KITLG, KLC1, KLC2, KLF1, KLF15, KLF2, KLF3, KLF5, KLF6, KLHL5, KLHL7, KMT2C, KTI12, LAMA1, LAMC1, LAMC3, LAMP3, LARP1, LARP4, LARP6, LAT2, LAYN, LCP1, LDAH, LDHD, LDLR, LETM1, LETM2, LHX1, LHX8, LIMK1, LIMS1, LIN52, LIN9, LMBR1, LMNA, LMO2, LMO4, LMOD1, LMTK3, LNX2, LPIN1, LPIN2, LRCH1, LRCH2, LRCH3, LRFN1, LRFN2, LRIG2, LRP11, LRP12, LRP5, LRP6, LRP8, LRRC3, LRRC4, LRRN1, LRTM2, LSM4, LY75, LYL1, LYST, MACF1, MAF1, MAFB, MAFK, MAGI1, MAGI2, MAK, MAML3, MAP1A, MAP1B, MAP2, MAPK8IP2, MAPK8IP3, MAPKAP1, MARK1, MASP2, MAST1, MAST2, MAST3, MATR3, MAVS, MAX, MBD2, MBD5, MBNL1, MCAM, MCF2L, MCFD2, MCL1, MCM10, MCU, MDFI, MDFIC, MDH1B, MDN1, MED29, MED30, MEF2A, MEF2C, MEF2D, MEIS2, MEX3D, MFSD8, MGAT1, MGMT, MIB1, MICOS13, MICU3, MIDN, MIEF1, MIER3, MISP, MLF1, MLKL, MLLT10, MMRN2, MNS1, MNT, MORC3, MORN2, MORN3, MORN4, MOS, MPDZ, MPI, MPL, MPP2, MPP3, MPRIP, MPZL2, MRC2, MROH1, MSH6, MSMP, MSRA, MSRB3, MSTN, MT-CYB, MTCL1, MTCL3, MTFR1, MTMR1, MTMR7, MTMR9, MTSS1, MTUS2, MXD3, MYADM, MYB, MYCBP, MYG1, MYH10, MYH14, MYH9, MYLK, MYO10, MYO1C, MYO1G, MYO3A, MYO5A, MYRIP, MYT1, MYT1L, N4BP1, NAA10, NACA, NACC1, NACC2, NADK, NALCN, NAMPT, NATD1, NAV1, NAV3, NBAS, NBEA, NBR1, NCAM1, NCAM2, NCBP3, NCK2, NCKAP1L, NCOA2, NCOA4, NCOA5, NCOA6, NDRG4, NEBL, NEFL, NEFM, NEGR1, NEIL1, NEK7, NEO1, NEXN, NF1, NFAT5, NFE2, NFIL3, NFKBIA, NFKBIE, NGEF, NHP2, NHS, NHSL2, NICN1, NIN, NIPA2, NISCH, NLRC3, NLRC5, NME7, NMI, NMT2, NOD2, NOL4L, NOVA2, NPLOC4, NPR2, NPRL2, NR3C1, NR3C2, NRAP, NRBP1, NRCAM, NRIP1, NRIP2, NRN1, NSA2, NSD1, NSUN4, NTNG1, NTRK3, NUBP1, NUDT5, NUDT7, NUP35, NUP98, NUPR1, OAF, OARD1, OAZ2, OBSCN, OCRL, OGA, OPN5, OPRM1, ORC1, OSR1, OTOF, P4HA2, P4HTM, PABPC1, PACRG, PACS1, PAK6, PALLD, PALM, PALM2AKAP2, PAQR6, PAQR7, PARD3, PARM1, PARP12, PARP6, PBRM1, PBX1, PBX2, PBX3, PCBP3, PCDH7, PCF11, PCGF6, PCIF1, PCLO, PCSK1, PCSK5, PDCD6, PDE1C, PDE3A, PDE4B, PDE4D, PDE6D, PDE8A, PDE9A, PDGFA, PDPN, PDXK, PDZD4, PDZD8, PEA15, PEAK1, PEPE, PER2, PEX26, PEX5L, PHC3, PHF1, PHF20, PHKG2, PI4KA, PIAS4, PIGG, PIGU, PIM2, PKM, PKN2, PKP1, PKP3, PKP4, PLAT, PLCB1, PLCB3, PLCB4, PLCH1, PLEC, PLIN2, PLPP2, PLPP3, PNRC1, POLR3D, PON2, POSTN, PPIE, PPIP5K1, PPM1A, PPM1B, PPME1, PPOX, PPP1R13L, PPT1, PPTC7, PRDM2, PRDX1, PREX1, PRKAG2, PRR5, PRR7, PRRT1, PRRT4, PRRX1, PSD, PSME1, PSME2, PSMG3, PTBP1, PTEN, PTER, PTK2, PTPN2, PTPRB, PTPRD, PTPRF, PTPRG, PTPRK, PTPRN, PTPRO, PTPRS, PTTG1, RAB28, RAB30, RAB3A, RAB3C, RAB3D, RAB4B, RAB8A, RAC3, RAD9A, RAF1, RALA, RALYL, RAPH1, RBBP6, RBBP8, RBL2, RBM15, RBM18, RBM33, RBM38, RBM4, RBM47, RBMS1, RBPJ, RDH12, REEP3, RELL1, RELL2, REM2, REV3L, RFESD, RFFL, RFX1, RFX3, RGL2, RGR, RGS11, RGS5, RHAG, RHOB, RHOG, RHOQ, RIBC2, RIC3, RIC8A, RIMS1, RIMS2, RIMS3, RIMS4, RIN3, RLBP1, RNF11, RNF141, RNF31, RNF34, RNF8, RNGTT, ROMO1, RORA, RORB, RP2, RPA2, RPP14, RPRD2, RPRML, RPTOR, RRAS2, RREB1, RS1, RSBN1, RSPO3, RSU1, RTF1, RTN1, RTN4R, RTP3, RUNX1T1, RUSC1, RUSC2, RXFP1, RYR1, RYR2, RYR3, SACS, SAMD7, SAR1B, SAT1, SBDS, SBK1, SBNO2, SCML2, SCN2A, SCN4A, SCN5A, SCN8A, SCNM1, SCRT2, SCYL1, SCYL2, SDC4, SDF2, SELL, SENP5, SENP7, SERP1, SESN1, SFXN1, SGCG, SGPP1, SGPP2, SGSM1, SH2B2, SH2B3, SHB, SHE, SHOC2, SHOX, SIL1, SIX4, SKI, SKIL, SLC24A3, SLC24A4, SLC25A10, SLC25A14, SLC25A15, SLC25A37, SLC30A6, SLC33A1, SLC37A4, SLC44A1, SLC44A4, SLC49A4, SLC8B1, SLIRP, SLIT1, SLMAP, SMAD2, SMAD4, SMC3, SMCO4, SMDT1, SMIM8, SMU1, SNAP91, SND1, SNPH, SNRK, SNX12, SNX24, SNX27, SNX33, SNX4, SNX5, SNX6, SNX7, SNX9, SOCS5, SOCS6, SOCS7, SORT1, SOX11, SOX5, SOX6, SP1, SP4, SPAG6, SPAG8, SPAG9, SPART, SPC24, SPCS1, SPECC1, SPECC1L, SPEF1, SPG7, SPMIP10, SPOP, SPPL3, SPTBN1, SQOR, SRA1, SRBD1, SRC, SRF, SRSF1, SSH1, SSU72, SSUH2, SSX2IP, ST6GAL1, ST7L, STAB2, STAC, STAG1, STAG2, STAT1, STAT3, STAT4, STAT6, STC1, STIM1, STK10, STK24, STK26, STK38, STMN1, STMP1, STOM, STRN, STRN4, STT3B, STUM, STX18, STX1A, STX1B, STX7, SULF2, SULT2B1, SULT4A1, SUN1, SUPT20H, SUSD1, SUSD6, SV2A, SVBP, SVIL, SVIP, SYDE2, SYF2, SYN2, SYN3, SYNE1, SYNJ1, SYPL1, SYS1, SYT1, SYT11, SYT16, SYT6, SYT7, TACC3, TAF12, TAMALIN, TANC2, TANK, TAOK1, TAOK2, TAP1, TAPBP, TBCD, TBPL1, TCHP, TEAD4, TEFM, TERT, TESK1, TESK2, TET1, TET3, TEX9, TFAM, TFAP4, TFRC, TGFB1, TGFB2, TGFB3, TGM2, THAP6, TIAL1, TIAM2, TIFA, TIMM10, TLE1, TLE4, TLN1, TLN2, TLR9, TM2D2, TMA16, TMC6, TMC7, TMED1, TMED3, TMED4, TMOD4, TMTC2, TNIK, TNKS2, TNS2, TOMM20, TOMM34, TOR4A, TOX, TOX3, TOX4, TPD52, TPT1, TRABD, TRAF3IP3, TRAF4, TRAK1, TRIO, TRIOBP, TRIP10, TRMO, TRMT1, TRPC6, TRPS1, TSPO, TSTD1, TTBK1, TTC21B, TTC23, TTC28, TTC31, TTC7B, TTC9, TTLL5, TTLL7, TTLL9, TTYH1, TUB, TUBGCP4, TUFM, TUFT1, TULP1, TULP3, TUSC2, TUT4, TXLNA, TYW1, UBA6, UBE2A, UBE2H, UBE2O, UBE3A, UBL5, UBN2, UBTF, UBXN6, UCKL1, UEVLD, UGT8, UHMK1, ULK1, ULK2, UNC79, UNK, UPF1, UPF2, UQCR11, UQCRC2, UQCRH, USP18, USP9X, VAMP3, VASH2, VAV3, VCAM1, VGF, VGLL4, VIP, VIPR2, VPS16, VPS26C, VPS52, VPS54, WAPL, WASF2, WASF3, WBP1, WBP1L, WBP4, WDFY3, WDR1, WDR11, WDR20, WDR26, WDR5, WDR6, WFS1, WIPI1, WIZ, WNK1, WNK2, WNK4, WNT7A, XKR4, XPO5, XRN1, XTBD1, XYLT1, YAP1, YIF1B, YPEL2, ZBTB5, ZEB2, ZER1, ZFHX4, ZFPM2, ZFYVE28, ZIC5, ZMIZ1, ZMIZ2, ZMYM2, ZNF12, ZNF71, ZNFX1, ZNG1A, ZNRF2, ZZEF1

Column: EVA-17-e13655-s002.xlsx-Table_S10-Unnamed_13
Genes (1360): AAK1, ABCC2, ABCD2, ABI1, ABLIM2, ACAP2, ACAP3, ACER2, ACSL3, ACVR1, ACVR2A, ACVR2B, ACVRL1, ACYP1, ADAM10, ADAM9, ADAMTS10, ADAP1, ADCY2, ADCY3, ADCY6, ADCY9, ADGRB2, ADRA1B, ADRB1, AFDN, AFG2B, AGAP1, AGAP3, AGO4, AGPAT1, AGPS, AGRN, AHCYL2, AHSA1, AK4, AKAP6, AKIP1, AKT3, ALAS1, ALDH16A1, ALK, ALKBH4, ALS2, AMPH, ANGPTL4, ANK2, ANK3, ANKFN1, ANKFY1, ANKMY2, ANKRD13A, ANKRD40, ANO10, ANO4, ANO5, ANO8, ANO9, ANP32B, ANXA1, ANXA11, AP1AR, AP1G1, APBB3, APC, APC2, APPBP2, APPL2, ARFGEF1, ARFIP1, ARHGAP12, ARHGAP20, ARHGAP21, ARHGAP30, ARHGAP39, ARHGAP5, ARHGEF9, ARID1B, ARL9, ARLN, ARMC1, ARRB1, ARRDC2, ART5, ASB5, ASH1L, ASPH, ASTN1, ASTN2, ATAD2, ATG7, ATOX1, ATP11A, ATP11B, ATP2C1, ATP6V0A2, ATP6V0D2, ATP6V0E2, B3GAT2, B4GALNT1, B4GALT2, B4GALT3, BAALC, BACE2, BAG3, BAIAP2, BCAR1, BCL11A, BCL2L1, BCL6B, BCL9, BCR, BEGAIN, BEST1, BET1, BICD1, BICRA, BIN1, BIRC6, BLTP3A, BLVRB, BMAL1, BNIP1, BPI, BPTF, BRD3, BRF1, BSN, BTBD3, BTF3, BTN1A1, BTN2A2, BTN3A2, BTNL3, C14orf132, C17orf75, C1QTNF5, C22orf23, CA10, CACFD1, CACNA1A, CACNA1C, CACNA1D, CACNA1E, CACNA1F, CACNA1I, CACNA2D3, CACNA2D4, CACNB2, CACNB4, CAD, CADPS, CALN1, CALR, CAMK2B, CAMSAP3, CAMTA1, CAPN15, CAPNS1, CARMIL1, CARMIL3, CASP7, CAST, CASTOR2, CAVIN2, CBARP, CBFA2T2, CBX2, CBX7, CC2D2A, CCAR1, CCDC106, CCDC120, CCDC181, CCDC50, CCDC88A, CCN2, CCND2, CCNI, CCR3, CCSER1, CCSER2, CD200, CD247, CD302, CD34, CD55, CD58, CD81, CD83, CDCA2, CDCA4, CDH13, CDH7, CDH8, CDIPT, CDK5R1, CDK5RAP2, CDKL5, CEP170B, CEP85L, CES5A, CETN1, CFAP43, CFLAR, CHD7, CHD9, CHL1, CHMP5, CHN1, CHP2, CHRDL2, CHRM4, CHRNA7, CISH, CKAP5, CLCN2, CLDN11, CLEC16A, CLEC17A, CLEC4E, CLIC1, CLINT1, CLIP2, CLN5, CLTB, CMPK2, CNGB3, CNN2, CNNM2, CNNM4, CNOT12, CNPPD1, CNTN2, CNTNAP1, CNTNAP2, CNTNAP4, COA4, COASY, COL6A2, COL7A1, COTL1, COX16, COX7A2, CPNE1, CPNE3, CPNE5, CPT1A, CRABP2, CRCP, CREB1, CREB5, CREBBP, CREBZF, CREG1, CRHBP, CRHR1, CRIP1, CRKL, CRTAP, CRTC1, CRYAB, CRYZ, CSGALNACT2, CSK, CSMD1, CTDSP2, CTNNBL1, CTSZ, CTTNBP2NL, CUEDC1, CUL9, CUX2, CXCL14, CXCR1, CXCR3, CYB561, CYB5A, CYFIP2, CYLD, CYP27A1, CYREN, CYTH1, CYTH2, DAAM2, DAPK3, DBI, DBT, DCAF1, DCHS1, DCLK2, DCTN1, DDHD1, DEAF1, DEF8, DENND5B, DENND6A, DEPTOR, DGKI, DGKK, DHRS13, DHRS7, DHRSX, DHX15, DHX37, DHX58, DIAPH1, DIP2C, DIPK1C, DIRAS2, DIXDC1, DLC1, DLG5, DLGAP3, DLK1, DLL4, DMAC1, DMBT1, DMD, DMTN, DMXL1, DMXL2, DNAAF2, DNAAF9, DNAI2, DNAJA1, DNAJB1, DNAJB14, DNAJC3, DNAJC6, DNM1, DNM3, DNMT3A, DOCK3, DOCK7, DOCK9, DOT1L, DPM1, DPP10, DPP3, DPP4, DPT, DPYSL2, DRC10, DRC7, DRD3, DSCAM, DSCAML1, DSP, DST, DTNB, DTX2, DTX3L, DUSP28, DUSP8, DVL1, DYDC1, DYNC1I1, DYSF, EAF2, EBP, ECEL1, EDNRB, EEF1A1, EFHD2, EFNA5, EGFL7, EHBP1, EHD4, EIF1AX, EIF2AK1, EIF4E2, EIF4EBP1, EIF4EBP2, EIF4G3, ELF1, ELK4, ELL, ELMOD2, EMID1, EMILIN3, EML1, EML6, EP300, EPB41, EPB41L2, EPB41L4B, EPB41L5, EPHA3, EPHA4, EPHA5, EPHB3, EPHB4, EPS15, EPS8, EPYC, ERAP2, ERBB3, ERBIN, ERC2, ERICH6, ESPL1, ESRRB, ETV7, EVPL, EXOC4, EXOSC1, EYA2, EYA3, F8, FA2H, FAH, FAM131B, FAM167A, FAM171B, FAM184A, FAM217B, FAM50B, FAM78A, FAS, FAT1, FAT2, FAT3, FBLN1, FBLN2, FBXL16, FBXL20, FBXL6, FBXO28, FBXO32, FBXO46, FBXO7, FBXW7, FCF1, FCHSD2, FCRL5, FER, FER1L6, FGFBP2, FHOD3, FIS1, FKBP1B, FKBP7, FLI1, FLRT1, FMN2, FMNL2, FN1, FNBP1, FNIP1, FOXN3, FOXO3, FOXO6, FRAS1, FRMPD1, FRS3, FRY, FSTL3, FUBP3, FUCA2, FUS, FYCO1, G2E3, G3BP1, GAB1, GAB3, GABBR2, GABRB3, GAD1, GAD2, GADD45A, GADD45B, GALNS, GALNT10, GALNT17, GALNT18, GALNT9, GAS2L1, GATA2, GBA2, GCAT, GDA, GEMIN7, GFI1B, GFRA2, GGH, GIMAP4, GIMAP7, GIMAP8, GIT2, GJD2, GMDS, GOLGA3, GOLGA7B, GOLIM4, GON4L, GOT1, GP1BB, GPATCH2, GPATCH8, GPD2, GPI, GPR12, GPR151, GPR155, GPR22, GPX1, GPX4, GREM2, GRIA3, GRIA4, GRIP1, GRM1, GRM4, GRM7, GSK3B, GSTO1, GUF1, GUK1, HBP1, HCN2, HDAC4, HDAC5, HDAC7, HEBP2, HECTD1, HECTD4, HECW1, HERC1, HERC5, HHATL, HIPK2, HK1, HLA-A, HLF, HMBOX1, HNRNPA0, HNRNPL, HNRNPLL, HPCAL1, HS3ST3A1, HTD2, HUS1, IARS1, IARS2, IBTK, ID1, IFFO1, IFI44, IFI44L, IFT74, IGFBP3, IGSF9B, IK, IKBKE, IL11RA, IL1RAP, ILK, INHBB, INTS2, IPO11, IPO13, IPO8, IQSEC3, IRF1, IRF2, IRF2BPL, ITM2B, ITM2C, ITPK1, ITPKB, ITSN2, IVL, JAK2, JCAD, JOSD1, JPH1, JPT2, KALRN, KANK1, KAZN, KBTBD2, KBTBD7, KCNA2, KCNA3, KCNC4, KCND1, KCNH1, KCNIP4, KCNK12, KCNMA1, KCNN2, KCNT1, KCTD9, KDM2A, KIAA0319, KIF26B, KIF3C, KIF5A, KIF5C, KIFAP3, KIFC3, KITLG, KLC1, KLC2, KLF1, KLF5, KLHL28, KLHL29, KLHL5, KLHL7, KMT2C, KPNA6, L3MBTL1, L3MBTL3, LAMC3, LAMP3, LAMTOR1, LARP4, LARP6, LAYN, LDAH, LDHD, LDLR, LDLRAD4, LETM2, LGALSL, LHX8, LIMCH1, LIMK1, LIMS1, LINS1, LMBR1, LNX2, LONP1, LONRF2, LPIN1, LPIN2, LPL, LRCH1, LRCH2, LRCH3, LRFN2, LRIG2, LRP11, LRP12, LRP6, LRP8, LRRC4, LRRC4C, LRRFIP2, LRRIQ1, LRRN1, LRTM2, LSM14A, LY75, LYL1, LYST, MACF1, MAD2L1, MAF1, MAGI1, MAK, MAML3, MAN1A2, MANSC1, MAP1B, MAP2, MAP3K12, MAP3K14, MAP3K21, MAP4K3, MAP4K4, MAP7D2, MAPK15, MAPKAP1, MAST2, MAVS, MB21D2, MBD2, MBD5, MBNL1, MCC, MCF2L, MCFD2, MCL1, MCRIP2, MDFI, MDFIC, MDN1, MEF2A, MEF2C, MEF2D, MELTF, METAP2, METTL4, MFSD12, MGAT5, MIDEAS, MIDN, MIER3, MISP, MLF1, MLKL, MLLT10, MMRN2, MORC3, MORF4L1, MORN4, MPHOSPH8, MPI, MPL, MPP2, MPP3, MPZL2, MR1, MRAS, MROH1, MRPL9, MSH6, MSRA, MTCL1, MTHFD2, MTMR9, MTRF1, MTSS1, MTUS2, MYB, MYCBP, MYCBP2, MYH10, MYH9, MYLK, MYO18A, MYO1C, MYO1G, MYO3A, MYO5A, N4BP1, NAA10, NACC1, NADK, NALCN, NAMPT, NAPG, NBEA, NBR1, NCAM1, NCAM2, NCK2, NCKAP5L, NCOA4, NCOA5, NCOA6, NDUFAF6, NEB, NEBL, NECAP2, NEFM, NEURL1, NEXN, NFAT5, NFATC1, NFE2L2, NFKBIA, NFKBIE, NHS, NHSL2, NIPA2, NISCH, NLRC3, NME5, NME7, NMI, NMRK2, NOD2, NOL4L, NOVA2, NPLOC4, NPR2, NR2F2, NRAP, NRBP1, NRIP1, NSA2, NT5C3A, NT5DC1, NTN3, NTNG1, NTRK3, NUDT5, NUDT7, NUP160, NUP188, OAZ2, OCRL, OGDH, ONECUT2, OPRL1, OPRM1, ORC1, OSBPL10, OSBPL6, P4HA2, P4HTM, PACRG, PALLD, PALM, PAQR6, PARD3, PBX3, PCBP3, PCDH7, PCDHGA10, PCF11, PCGF6, PCIF1, PCLO, PCOLCE, PCSK5, PDE3A, PDE4B, PDE4D, PDE4DIP, PDE6D, PDE8A, PDPN, PDXK, PDXP, PDZD4, PEDS1, PFKFB2, PFKFB3, PFKM, PFKP, PGM2L1, PHACTR2, PHKG2, PIGG, PIGU, PIK3C2B, PIK3CA, PIP5K1B, PITPNA, PITPNB, PITPNM2, PITPNM3, PKIA, PKIB, PKM, PKP1, PKP4, PLAT, PLCB1, PLCB3, PLCB4, PLEKHA3, PLEKHB2, PLEKHG5, PLEKHM3, PLIN2, PLPP2, PLPP3, PLSCR2, PLXNA2, PLXNB1, PNRC1, POLE3, POLE4, POLR1B, POLR3D, PON2, POSTN, PPARGC1B, PPIP5K1, PPM1A, PPME1, PPOX, PPP1R13L, PPP1R1C, PPP3CC, PRDX1, PREX1, PRKAB2, PRKACA, PRKAG2, PRKAR1B, PRKAR2A, PRKG1, PROSER3, PRR16, PRRC2A, PRRG1, PRRT4, PRTFDC1, PRXL2A, PSME2, PSMG3, PTBP1, PTGER4, PTGS1, PTHLH, PTP4A3, PTPN2, PTPN4, PTPN5, PTPRD, PTPRG, PTPRK, PTPRN, PTPRO, PTPRS, PTPRZ1, PTTG1IP, PXN, QRICH1, QRICH2, RAB3A, RAB3C, RAB8A, RABGEF1, RAD51AP2, RAD9A, RAF1, RALGAPA1, RALYL, RAP1GAP, RAP1GAP2, RAPGEF2, RAPGEF3, RAPGEF4, RAPH1, RASGEF1C, RASGRP2, RASSF3, RAVER2, RBL2, RBM15, RBM38, RBM4, RBMS1, RBPMS2, RCBTB1, RDH12, RELL1, RELL2, REM2, RETREG2, RFESD, RFFL, RFX1, RFXANK, RGL2, RGR, RGS5, RHAG, RHBDD1, RHOBTB2, RHOQ, RIBC2, RIIAD1, RIMBP2, RIMS2, RIMS3, RIN3, RLBP1, RNASEH2C, RNF11, RNF122, RNF157, RNF182, RNF215, RNF217, RNF31, RNF34, RNH1, RORA, RORB, RPL21, RPL22, RPL29, RPL5, RPL7, RPLP0, RPLP2, RPP14, RPRD2, RPS27, RREB1, RSBN1, RSL1D1, RSPO3, RSU1, RUNX1T1, RUSC1, RUSC2, RXFP1, RYR1, RYR2, RYR3, S100A10, S100A14, S100A16, SACK1H, SACS, SAMD7, SAMD9L, SAP130, SAR1B, SAT1, SBNO2, SCAMP2, SCAMP4, SCML2, SCN2A, SCN4A, SCYL2, SDF2, SEC14L2, SELE, SELP, SEMA3C, SEMA6A, SENP5, SERPINH1, SESN1, SEZ6L, SF1, SFMBT1, SFXN1, SGCG, SGPP1, SGPP2, SGSM1, SH2B2, SH2B3, SH3GL2, SH3GLB1, SH3GLB2, SH3KBP1, SHE, SHISAL2A, SHOC2, SHOX, SHTN1, SI, SIGLEC5, SIL1, SIPA1L2, SKI, SLC12A5, SLC13A5, SLC16A1, SLC16A3, SLC1A5, SLC20A2, SLC22A23, SLC24A3, SLC25A10, SLC25A12, SLC25A14, SLC25A15, SLC25A19, SLC25A22, SLC27A4, SLC2A13, SLC37A2, SLC38A3, SLC38A4, SLC39A3, SLC43A3, SLC46A3, SLC4A11, SLC4A2, SLC4A8, SLC5A3, SLC5A7, SLC68A1, SLC6A13, SLC6A2, SLC6A20, SLC6A6, SLC7A1, SLC7A5, SLC8A1, SLC8B1, SLIRP, SLIT1, SLITRK2, SLITRK3, SLMAP, SMARCA2, SMARCA4, SMARCC2, SMCHD1, SMDT1, SMU1, SNAP91, SNAPC4, SNAPIN, SNRK, SNX12, SNX24, SNX27, SNX4, SNX5, SNX6, SOCS6, SOCS7, SORCS1, SOX11, SP1, SPAG9, SPART, SPATA2, SPATA20, SPCS1, SPG11, SPRED1, SPTAN1, SPTBN1, SPTBN4, SQOR, SRA1, SRBD1, SRF, SRGAP1, SRSF1, ST6GAL1, ST8SIA3, STAB2, STAC, STAG1, STAG2, STAT1, STAT3, STAT4, STAT5B, STAT6, STEAP3, STIM1, STIMATE, STK26, STK38, STMN1, STOM, STRN, STT3B, STX1A, STXBP5, SUGCT, SULF2, SUN1, SUSD1, SUSD6, SYDE2, SYN3, SYNE1, SYNGR2, SYNGR3, SYNJ1, SYP, SYPL1, SYS1, SYT1, SYT16, SYT6, SYT7, TAFA1, TAFA2, TAGLN, TANC2, TAP1, TAPBP, TAX1BP3, TBC1D22B, TBC1D25, TCP11L2, TEAD4, TECPR1, TECPR2, TESK1, TESK2, TET1, TET3, TEX9, TFAM, TFAP4, TFRC, TGFB1I1, TGFB3, TGM1, TGM2, THAP10, THAP6, THSD7A, TIAL1, TIAM2, TIFA, TK2, TLCD3B, TLE1, TLN1, TLN2, TLR9, TM6SF1, TMC6, TMC7, TMEM100, TMEM108, TMEM132C, TMEM151B, TMEM163, TMEM168, TMEM184B, TMEM222, TMEM255B, TMEM263, TMEM266, TMEM33, TMEM63B, TMEM74B, TMEM87B, TMOD4, TNFAIP1, TNFSF11, TNIK, TNKS2, TNS1, TOX, TOX3, TP53BP1, TP53INP1, TPD52, TRA, TRABD, TRAF3IP3, TRAF4, TRAK1, TRAPPC9, TRIM16, TRIM35, TRIM39, TRIM62, TRIP11, TRMO, TRMT1, TRMT6, TRPC6, TRPS1, TSPAN12, TSPAN17, TSPAN18, TSPAN9, TSTD1, TTC23, TTC28, TTC31, TTLL5, TTLL9, TTYH1, TUB, TUBA4B, TUBGCP4, TUFM, TUFT1, TULP1, TUT4, TXLNA, UBA52, UBE2D4, UBE3A, UBL5, UBN2, UBXN6, UCKL1, UGT8, ULK1, ULK2, UNC13A, UNC79, UNK, UPF1, UPF2, UPF3B, UQCRC2, USP31, USP34, USP43, USP53, USP54, USP9X, UTRN, VASH2, VCAM1, VCF1, VGF, VIP, VPS16, VPS26C, VPS52, VPS54, WAPL, WASF2, WASF3, WBP1, WBP1L, WBP4, WDFY3, WDR1, WDR11, WDR20, WIZ, WNK2, WRAP73, XKR4, XPO5, XTBD1, XYLT1, ZBTB20, ZBTB26, ZBTB44, ZBTB7A, ZC3H12B, ZC3HAV1, ZDHHC14, ZDHHC17, ZDHHC21, ZDHHC8, ZEB2, ZER1, ZFAND2B, ZFAND5, ZFC3H1, ZFHX4, ZFPM2, ZFYVE9, ZMIZ1, ZMIZ2, ZMYM2, ZMYND11, ZMYND8, ZNF106, ZNF236, ZNF385D, ZNF462, ZNF469, ZNF500, ZNF512, ZNF512B, ZNF654, ZNF706, ZNF71, ZNF729, ZNF782, ZNF804A, ZNF827, ZNG1A, ZSCAN29, ZZEF1
